Source: Rummagene, which extracts columns of genes from supplementary tables. Genes are given as human symbols even where the study used another organism, and not in the table's order.

Genes (1434): AAK1, ABCA1, ABHD12, ABHD5, ABLIM1, ACAA1, ACAP1, ACER3, ACOT13, ACP5, ACSL4, ACSL5, ACTB, ACTG1, ACTN1, ACTN4, ACTR2, ACTR3, ADA2, ADAM19, ADAM8, ADAMTSL4, ADAP2, ADD1, ADD3, ADGRE5, ADGRG1, ADGRL2, ADRM1, AFF1, AHCTF1, AHCY, AHI1, AHR, AIF1, AIP, AKAP17A, AKAP9, AKIRIN2, AKR1A1, AKR7L, ALCAM, ALDH2, AMPD3, ANAPC13, ANGPTL1, ANGPTL4, ANKRD10, ANKRD12, ANKRD13A, ANKRD37, ANTXR2, ANXA1, ANXA11, ANXA2, ANXA4, ANXA5, ANXA6, ANXA7, AP2A2, AP2M1, AP2S1, AP3B1, APBB1IP, APH1A, APOE, APP, APPL1, AQP3, ARAP2, ARF6, ARFGAP3, ARG1, ARGLU1, ARHGAP1, ARHGAP10, ARHGAP15, ARHGAP17, ARHGAP24, ARHGAP31, ARHGAP45, ARHGAP5, ARHGDIA, ARHGDIB, ARHGEF10L, ARID4A, ARID4B, ARL4C, ARL6IP5, ARL8B, ARPC1B, ARPC2, ARPC3, ARPC5, ARPC5L, ARRB2, ARRDC2, ARRDC3, ARRDC4, ASAH1, ASAP1, ASAP2, ASRGL1, ATAD2B, ATF3, ATF4, ATF6, ATG3, ATG4D, ATP1A1, ATP1B1, ATP2B1, ATP5F1A, ATP5F1C, ATP5IF1, ATP5MC1, ATP5MC2, ATP5MC3, ATP5PF, ATP6AP1, ATP6AP2, ATP6V0B, ATP6V1B2, ATP6V1C1, ATP6V1D, ATP6V1F, ATP8A1, ATP8B4, ATRX, ATXN10, B3GNT2, BACH1, BAG2, BANK1, BATF3, BAZ1A, BCL11A, BCL2A1, BCL6, BECN1, BHLHE40, BHLHE41, BIN1, BIRC3, BLK, BLNK, BLVRB, BMP2K, BNIP3, BNIP3L, BPTF, BRD2, BRI3, BST2, BTK, C1QBP, C4BPB, C5AR1, CALM3, CALR, CAMK4, CANX, CAP1, CAPG, CAPN2, CAPSL, CAPZA1, CAPZA2, CARD9, CASC3, CASP7, CAST, CBLB, CBX4, CCDC50, CCDC6, CCDC69, CCDC88A, CCL14, CCL2, CCL8, CCNB1IP1, CCND2, CCND3, CCPG1, CCR1, CCR2, CCR7, CCT3, CD14, CD163, CD164, CD19, CD2, CD207, CD22, CD244, CD247, CD2AP, CD2BP2, CD300C, CD302, CD37, CD3D, CD3E, CD40, CD44, CD47, CD5, CD53, CD58, CD63, CD79A, CD79B, CD80, CD81, CD84, CD86, CD8A, CD9, CD93, CDC123, CDC25B, CDIP1, CDK6, CDKN1A, CDKN1B, CDV3, CEBPA, CEBPB, CEBPD, CEP170, CERK, CETN3, CFD, CGAS, CHCHD10, CHD3, CHIC2, CHMP2A, CHPT1, CHRAC1, CHRNB1, CIART, CIITA, CISD2, CKB, CLDN4, CLEC5A, CLEC7A, CLIC2, CLIC4, CLINT1, CLIP1, CLOCK, CLTA, CLTB, CLTC, CMC1, CMTM7, CNBP, CNDP2, CNN2, CNOT6L, CNP, CNR2, CNST, COBLL1, COMMD3, COP1, CORO1A, CORO1B, CORO1C, COX17, COX5A, COX5B, COX7A1, COX7A2, COX7B, COX7C, COXFA4L3, CPM, CPNE3, CPSF6, CREBZF, CRIM1, CRK, CRLF3, CRTAM, CRYBG1, CSF1R, CSF2RB, CSF3R, CSGALNACT2, CSNK1G3, CSRNP1, CSRP1, CST3, CST7, CSTB, CTRC, CTSA, CTSB, CTSC, CTSD, CTSH, CTSS, CTSW, CTSZ, CUL1, CUX1, CX3CR1, CXCL8, CXCR4, CXXC5, CYB561A3, CYBA, CYBB, CYBRD1, CYC1, CYFIP2, CYP1A1, CYP1B1, CYTIP, DAB2, DAPK1, DAPL1, DAPP1, DAZAP1, DBI, DBNDD2, DBNL, DCAF6, DCXR, DDIT4, DDOST, DDX21, DDX3X, DDX5, DEGS1, DENND5A, DENND5B, DEPDC7, DERL3, DHRS1, DHRS9, DHX9, DIPK1A, DNAJC3, DNASE1L1, DNASE1L3, DNASE2, DNLZ, DOCK4, DPY30, DPYSL2, DRAM1, DSE, DTNBP1, DUSP1, DUSP2, DUSP5, DUSP6, DUT, DYNC1I1, DYNC1LI1, DYNLL1, DYNLT3, DYRK2, EBF1, ECHS1, ECM1, EDEM2, EEA1, EEF2, EHD1, EIF1, EIF1B, EIF3E, EIF3L, EIF4A1, EIF4E3, EIF4EBP1, EIF4G3, ELF1, ELK3, ELL3, EMILIN2, EMP1, EMP3, ENG, ENO1, EPB41, EPB41L2, EPHB6, EPHX2, EPN1, EPS15, ERAP2, ERBB3, ERLEC1, ERMARD, ETF1, ETHE1, ETS1, ETS2, ETV3, ETV6, EVI2B, EVL, EXO1, EZR, F13A1, FAABTP, FABP5, FAM117A, FAM76A, FBL, FBXL20, FBXO7, FBXW11, FCER1A, FCER1G, FCGRT, FCHSD2, FCRLA, FER, FERMT3, FGD3, FGL2, FGR, FHL3, FLI1, FLII, FLNA, FLT3, FMNL2, FN1, FNBP4, FNIP1, FOS, FOXN2, FOXO1, FOXP1, FSCN1, FUNDC1, FUS, FYB1, FYN, FZD5, G6PD, GADD45A, GADD45B, GALK1, GALNT1, GALNT7, GAPDH, GAREM1, GATA3, GBE1, GCC2, GGH, GHITM, GHSR, GIMAP4, GINM1, GKAP1, GLMP, GLT8D1, GMFG, GNAI1, GNAI2, GNB2, GNB4, GNG10, GNLY, GNPTAB, GOLM1, GORASP2, GPAT4, GPCPD1, GPI, GPNMB, GPR108, GPR137B, GPR171, GPR174, GPR183, GPR34, GPSM3, GPX1, GPX4, GRB2, GRK3, GRK6, GRN, GSAP, GSDMD, GSE1, GSN, GSPT1, GSPT2, GSR, GTF2I, GUSB, GZMH, GZMK, HAAO, HACD1, HACD4, HADH, HADHB, HAVCR2, HCK, HCLS1, HDAC1, HDAC7, HDIP1, HEBP1, HES1, HES6, HEXB, HHEX, HIF1A, HINT1, HLA-DMA, HLA-DMB, HLA-DOA, HLA-DOB, HLA-DQB1, HLA-DRA, HMGA1, HMGB2, HMOX1, HMOX2, HNMT, HNRNPA1, HNRNPD, HNRNPH3, HNRNPL, HNRNPUL1, HOOK3, HSD11B1L, HSD17B4, HSP90AA1, HSP90AB1, HSP90B1, HSPA5, HSPA8, HUWE1, HVCN1, ICAM1, ID2, ID3, IDH2, IDO1, IER3, IER3IP1, IER5, IER5L, IFI30, IFI6, IFNGR1, IFNGR2, IFRD1, IGSF6, IGSF8, IKBKG, IKZF1, IKZF2, IKZF3, IL10RA, IL10RB, IL13RA1, IL16, IL18, IL1R2, IL21R, IL27RA, IL33R, IL36R, IL4I1, IL6R, IL7R, ILF2, IMMP2L, INSIG1, IQGAP1, IQGAP2, IQSEC1, IRAK2, IRF2BP2, IRF3, IRF4, IRF5, IRF8, IRS2, ISCU, IST1, ITGA2B, ITGA4, ITGAL, ITGAM, ITGB1, ITGB2, ITGB3, ITK, ITM2A, ITM2B, ITM2C, IVNS1ABP, JAG1, JAK1, JAK2, JAML, JCHAIN, JMJD1C, JOSD1, JPT1, KAZN, KBTBD8, KCNA3, KCNAB3, KCNQ1, KCTD10, KDELR2, KDM7A, KHDRBS3, KIAA0040, KIAA0930, KIF26B, KIF2A, KIF5B, KIF7, KLF10, KLF13, KLF2, KLF3, KLF4, KLF6, KLF9, KLHL15, KLHL8, KLRB1, KLRG1, KLRK1, KMT2E, KPNA4, KYNU, LAMP1, LAMP2, LAMTOR1, LAMTOR2, LAMTOR5, LAP3, LAPTM4A, LAPTM5, LASP1, LAT2, LBR, LCK, LCP1, LCP2, LDHA, LDLRAD4, LDLRAP1, LEF1, LENG8, LFNG, LGALS1, LGALS3, LGALS8, LGALSL, LGMN, LIMD1, LIMD2, LIN37, LIPA, LMNA, LMO2, LNPEP, LPGAT1, LPXN, LRP8, LRPAP1, LRRK1, LRRK2, LSP1, LUC7L3, LXN, LY86, LY96, LYN, LYST, LZTFL1, M6PR, MACF1, MAFG, MALSU1, MAMDC2, MAMDC4, MAN1A1, MAP1LC3A, MAP2K2, MAP3K14, MAP3K8, MAP4K1, MAP4K4, MAPK6, MAPRE1, MAPRE2, MARCKS, MAT2A, MAX, MBNL1, MBOAT7, MCRIP1, MCUB, MCUR1, MDFIC, MDH1, ME2, MED12L, MED13L, MED21, MEF2A, MEF2C, MEF2D, METRNL, MFGE8, MFSD1, MGAT1, MGAT5, MGMT, MGP, MGST1, MGST3, MIEN1, MIF, MILR1, MLLT6, MNDA, MOB1A, MORF4L1, MPC2, MPHOSPH8, MPV17L2, MRC1, MREG, MRPL11, MRPL24, MRPL43, MRPL57, MRPS25, MRPS9, MS4A2, MSN, MSR1, MSRB1, MTCH1, MTDH, MTMR6, MTSS2, MTURN, MVP, MX1, MYC, MYCBP2, MYD88, MYL9, MYO1C, MYO1E, MYO1F, MZB1, N4BP1, NAA50, NAAA, NACC2, NAGA, NAMPT, NAP1L1, NAPSA, NAV1, NCF1, NCF4, NCKAP1L, NCOR2, NCR1, NCS1, NDEL1, NDFIP1, NDFIP2, NDUFA1, NDUFA2, NDUFB10, NDUFS3, NDUFS5, NDUFV1, NECAP2, NEK6, NENF, NET1, NEXN, NFATC1, NFATC3, NFE2L2, NFIL3, NFKB1, NFKBIA, NFKBID, NFKBIZ, NFU1, NIBAN1, NIN, NKG7, NKTR, NME1, NOL4L, NOL9, NOP10, NOTCH1, NOTCH2, NPC2, NPEPPS, NPLOC4, NQO1, NQO2, NR4A1, NR4A2, NR4A3, NRP2, NRXN1, NSD3, NT5C3A, NTAN1, NUCKS1, NUCLEOLIN, NUDT3, NUP50, NXN, OAS1, OAS2, OAZ1, ODC1, OGFRL1, OPA1, OS9, OSBPL8, OSBPL9, OSTC, OSTF1, OTULINL, OXCT1, P2RY1, P2RY10, P2RY14, P2RY8, P3H1, PABPC1, PADI2, PAG1, PAICS, PARM1, PARP1, PARP8, PARVB, PAX5, PCNP, PCNX1, PDCD6, PDE3B, PDE4B, PDE4D, PDGFB, PDHA1, PDIA3, PDIA6, PDK1, PDLIM7, PDXK, PEA15, PECAM1, PFKL, PGAM1, PGD, PGK1, PGLS, PHACTR1, PHC2, PHF21A, PHF3, PICALM, PID1, PIK3IP1, PIK3R1, PIM1, PIM3, PIR, PITPNA, PKIB, PLA2G7, PLAAT3, PLAC9, PLAUR, PLBD1, PLBD2, PLCD1, PLCG2, PLCL1, PLD4, PLEC, PLEK, PLEKHA1, PLEKHA2, PLEKHA5, PLEKHM2, PLEKHO1, PLK3, PLVAP, PLXDC2, PLXNC1, PMAIP1, PMEPA1, PNISR, PNN, PNRC1, POLD1, POLR2G, POMP, POR, POU2AF1, PPAT, PPCS, PPIB, PPP1CB, PPP1CC, PPP1R12C, PPP1R18, PPP2CA, PPP2R5C, PPP3CA, PPT1, PRCP, PRDM1, PRDM2, PRDX1, PRDX5, PREX1, PRF1, PRKACB, PRKAR1A, PRKCD, PRKCQ, PRKD3, PRR13, PRR5, PRRC2B, PRRG4, PRXL2A, PSAP, PSENEN, PSIP1, PSMA1, PSMA4, PSMA6, PSMA7, PSMB2, PSMB8, PSMB9, PSMD13, PSPC1, PSTPIP1, PTBP3, PTGER4, PTGR1, PTH1R, PTMA, PTP4A2, PTPN1, PTPN12, PTPN18, PTPN22, PTPN4, PTPN6, PTPRC, PTPRCAP, PTPRJ, PTPRO, PVRIG, PYCARD, PYGL, QKI, QPCT, RAB10, RAB11A, RAB1A, RAB22A, RAB30, RAB32, RAB5C, RAB7A, RAB8B, RAB9A, RABGAP1, RABGAP1L, RAC1, RAC2, RACK1, RALA, RALB, RALBP1, RALGPS2, RAMP1, RAMP2, RANBP2, RAP1B, RARA, RASA3, RASAL2, RASGRP1, RASGRP2, RASSF1, RASSF4, RASSF5, RASSF8, RBM18, RBM25, RBM38, RBMS1, RBMX, RBPJ, RCAN3, RCSD1, RDX, REEP5, REL, RELB, RELL1, RER1, RESF1, RETREG1, REV1, REX1BD, RFC1, RFTN1, RGCC, RGS1, RGS10, RGS16, RGS18, RGS19, RGS2, RHEB, RHEX, RHOA, RHOB, RHOC, RHOF, RHOH, RHOQ, RILPL2, RIN3, RING1, RNASE4, RNF13, RNF149, RNF19A, RNF19B, RNH1, RNPEP, RORA, RP2, RPA2, RRAGC, RRBP1, RSF1, RSRC2, RTN4, RUFY2, RUFY3, RUNX1, RUNX2, RUNX3, RXRA, RYBP, S100A1, S100A10, S100A11, S100A12, S100A4, S100A6, S100A8, S100Z, S1PR1, S1PR4, SAMD9, SAMHD1, SAMSN1, SAT1, SATB1, SBK1, SCAF11, SCAP, SCAPER, SCARB1, SCARB2, SCIMP, SCML4, SDC2, SDC3, SDCBP, SDCCAG8, SDHB, SDS, SEC11C, SEC13, SEC61A1, SEC61B, SEC61G, SELENOS, SELENOW, SELL, SEMA4A, SEPHS1, SEPTIN1, SEPTIN6, SEPTIN7, SEPTIN9, SERBP1, SERINC3, SERP1, SERPINB1, SERPINB10, SERPINB8, SERPINB9, SERPINF1, SERPINI1, SERTAD1, SESTD1, SETX, SGK1, SGPP1, SH2B3, SH3BGRL3, SH3BP5, SH3GLB1, SHTN1, SIGIRR, SINHCAF, SIT1, SKAP1, SKAP2, SKIL, SLAMF9, SLC10A3, SLC11A1, SLC11A2, SLC15A3, SLC15A4, SLC25A3, SLC25A5, SLC25A6, SLC30A1, SLC36A1, SLC39A11, SLC3A2, SLC43A2, SLC44A1, SLC44A2, SLC46A3, SLC49A3, SLC50A1, SLC5A10, SLC66A3, SLC6A6, SLC6A9, SLC71A2, SLC7A11, SLC7A7, SLC8A1, SMAD2, SMAP2, SMARCA4, SMARCB1, SMARCE1, SMC4, SMC6, SMCHD1, SMIM14, SMIM7, SMPDL3A, SMS, SNAP23, SNRK, SNRPB, SNRPC, SNRPD2, SNRPN, SNX10, SNX17, SNX2, SNX21, SNX3, SNX6, SNX8, SNX9, SOCS1, SOCS6, SOD1, SORL1, SOX13, SP110, SP3, SPACA3, SPAG9, SPCS1, SPCS3, SPI1, SPINT2, SPNS1, SPOCK2, SPON2, SPPL2A, SPTAN1, SPTBN1, SQSTM1, SREBF2, SRGN, SRI, SRRM2, SRSF10, SRSF11, SRXN1, SSR1, SSR3, ST6GALNAC4, ST8SIA4, STAG2, STK17A, STK17B, STK24, STK38, STK38L, STK4, STOM, STPG4, STX11, STX12, STX7, SUCO, SULF1, SUMO2, SUN2, SUPT4H1, SWAP70, SYK, SYNCRIP, SYTL2, SYTL3, TAF10, TAF1D, TAGAP, TALDO1, TAOK3, TAX1BP3, TBC1D10C, TBC1D20, TBC1D9B, TBCD, TBX21, TBXAS1, TCF3, TCF4, TCF7, TENT5A, TENT5C, TERF2IP, TESC, TFDP1, TFEB, TFEC, TFG, TFRC, TGFBI, TGFBR1, TGFBR3, TGIF1, TGIF2, THBS1, THRAP3, TIFAB, TIMP1, TIPARP, TKT, TLE4, TLE5, TLN1, TLR2, TLR4, TLR8, TMA7, TMBIM6, TMCC3, TMED10, TMEM109, TMEM131, TMEM134, TMEM150C, TMEM176A, TMEM204, TMEM243, TMEM258, TMEM50A, TMEM59, TMSB4X, TMX4, TNFAIP3, TNFAIP8, TNFRSF13C, TNFRSF1A, TNFRSF1B, TNFRSF21, TNFSF11, TNFSF12, TNFSF13, TNFSF13B, TNNI2, TNRC6A, TNRC6B, TOLLIP, TOMM70, TOX, TP53I11, TPI1, TPM4, TPT1, TRAF3IP3, TRAF4, TRAFD1, TRAPPC2L, TRAT1, TREM1, TRIB1, TRIM8, TRIO, TRMT10A, TRPV2, TSPAN13, TSPAN3, TSPAN31, TSPAN33, TSPO, TST, TTC14, TTC7A, TTYH3, TUBA1B, TUBB, TUBB2B, TUT4, TWF2, TXNDC17, TXNIP, TXNRD1, TYROBP, U2SURP, UBAC2, UBB, UBC, UBE2B, UBN1, UBXN8, UCP2, UGCG, UNC119, UNC93B1, UPF3B, USF2, USP1, USP6NL, UVRAG, VASP, VAT1, VBP1, VCAN, VCF1, VDAC2, VIM, VLDLR, VMP1, VPREB1, VPS41, VRK2, WAS, WDFY2, WDR1, WDR81, WDR83OS, XBP1, XRN2, XYLT1, YBX3, YKT6, YPEL2, YPEL3, YTHDC1, ZBTB10, ZBTB32, ZBTB37, ZBTB41, ZC3H12C, ZC3HAV1, ZDHHC3, ZDHHC9, ZFAND5, ZFP2, ZFP36, ZFP36L1, ZFP36L2, ZFP64, ZFYVE16, ZKSCAN1, ZMIZ1, ZNF22, ZNF292, ZNF318, ZNF385A, ZNF395, ZNF683, ZNF70, ZNRF2, ZRANB2, ZSWIM6, ZYX
Column: 12864_2024_11030_MOESM5_ESM.xlsx-Pig-human

Genes (2457): AAMP, ABCA1, ABCA6, ABCF1, ABHD12, ABHD13, ABHD17A, ABHD6, ABHD8, ABI3, ABRACL, ABTB1, ACAA1, ACAA2, ACAD9, ACADVL, ACAP1, ACAP2, ACBD3, ACIN1, ACO1, ACO2, ACOD1, ACP5, ACSL4, ACSL5, ACTB, ACTG1, ACTG2, ACTN4, ACTR3, ADAM8, ADAM9, ADAMTS2, ADAMTSL4, ADCY6, ADD1, ADD3, ADGRE1, ADGRE5, ADH5, ADIPOR1, ADIPOR2, ADM, ADORA2A, ADORA2B, ADSL, AFDN, AFG3L2, AGFG1, AGFG2, AGPAT2, AGTRAP, AHCTF1, AHCY, AHI1, AHNAK, AHSA1, AIF1, AIMP1, AIMP2, AKAP13, AKAP5, AKAP9, AKIRIN2, AKNA, ALAS1, ALCAM, ALDH2, ALDOA, ALOX5AP, ALYREF, AMDHD2, ANAPC2, ANGPTL4, ANKRD11, ANKRD12, ANKRD13A, ANP32B, ANP32E, ANTKMT, ANTXR2, ANXA1, ANXA3, ANXA4, ANXA5, AOPEP, AP2S1, APBB1IP, APEX1, API5, APIP, APLP2, APOBEC3G, APPL1, APRT, ARAF, ARAP2, ARB2A, ARCN1, AREG, ARF3, ARFGAP3, ARG2, ARGLU1, ARHGAP10, ARHGAP12, ARHGAP21, ARHGAP22, ARHGAP25, ARHGAP28, ARHGAP31, ARHGAP5, ARHGDIA, ARHGDIB, ARHGEF1, ARHGEF10L, ARHGEF2, ARID1A, ARID3A, ARID4A, ARID4B, ARID5A, ARID5B, ARL11, ARL14EP, ARL6IP1, ARL6IP4, ARL6IP5, ARL8B, ARPC2, ARPC3, ARPC5, ARPC5L, ARRDC4, ARSG, ASAP1, ASB2, ASF1B, ASH1L, ASRGL1, ASS1, ASXL1, ASXL2, ATAD1, ATF3, ATF4, ATF7IP, ATG3, ATG4D, ATIC, ATP13A2, ATP13A3, ATP13A4, ATP1A1, ATP1B1, ATP1B3, ATP2A2, ATP2B1, ATP5F1A, ATP5F1B, ATP5F1C, ATP5F1D, ATP5MC3, ATP5PD, ATP5PF, ATP5PO, ATP6V0B, ATP6V0D1, ATP6V1A, ATP6V1B2, ATP6V1C1, ATP6V1E1, ATP6V1G1, ATRX, ATXN7L3B, AURKAIP1, AVPI1, B3GNT2, B3GNT5, B4GALT1, B4GALT5, BABAM2, BACC1, BAG2, BAIAP2L1, BANK1, BASP1, BATF, BATF3, BAX, BAZ1A, BAZ1B, BAZ2A, BBX, BCAP31, BCCIP, BCL10, BCL2, BCL2A1, BCL2L11, BCL2L15, BCL3, BCL7C, BCLAF1, BCOR, BDP1, BHLHE40, BID, BIN1, BIN2, BIRC3, BIRC5, BLK, BLNK, BLOC1S2, BLVRA, BMP2K, BMS1, BOD1L1, BPTF, BRD2, BRD7, BRD9, BRI3, BRK1, BSG, BTG1, BTG2, BTG3, BTK, BUB3, BUD23, BUD31, BZW1, BZW2, C11orf58, C11orf96, C16orf54, C1QBP, C1orf35, C1orf54, C2, C5AR1, C5AR2, C6orf62, CA2, CA4, CAB39, CACNA1D, CACNB3, CACYBP, CALCOCO2, CALM2, CALM3, CALR, CALU, CAMK2N1, CAMK4, CANX, CAPG, CAPN2, CAPNS1, CAPRIN1, CAPZA1, CAPZA2, CARHSP1, CARS2, CASP6, CASS4, CAST, CBX4, CCAR1, CCDC107, CCDC50, CCDC59, CCDC69, CCDC88A, CCDC88B, CCL17, CCL2, CCL20, CCL22, CCL8, CCND2, CCND3, CCNG2, CCNI, CCNL1, CCPG1, CCR5, CCR7, CCRL2, CCS, CCT2, CCT3, CCT4, CCT5, CCT6A, CCT7, CD14, CD164, CD177, CD19, CD2, CD22, CD247, CD27, CD2AP, CD2BP2, CD302, CD37, CD3D, CD3E, CD4, CD40, CD44, CD47, CD48, CD5, CD52, CD53, CD55, CD58, CD68, CD69, CD72, CD74, CD79A, CD79B, CD81, CD82, CD83, CD84, CD86, CD8A, CD9, CD96, CD99, CDA, CDC123, CDC37, CDC42, CDC42EP2, CDC42SE2, CDH20, CDIP1, CDK13, CDK2AP2, CDK9, CDKN1A, CDKN1B, CDKN1C, CDKN2D, CDS2, CDYL2, CEBPD, CEBPZ, CENPF, CENPM, CEP128, CEP350, CEP83, CERS4, CFAP298, CFAP36, CFB, CFD, CFDP1, CFLAR, CFP, CGGBP1, CHCHD1, CHCHD10, CHCHD3, CHCHD4, CHD1, CHD3, CHD4, CHI3L1, CHIC2, CHID1, CHMP2A, CHMP5, CHPT1, CHRAC1, CHSY1, CIAO2A, CIAO2B, CIB1, CIRBP, CISH, CITED2, CKB, CKS2, CLDND1, CLEC10A, CLEC12A, CLEC4A, CLEC4D, CLEC5A, CLIC1, CLIC2, CLIC4, CLINT1, CLPTM1, CLPTM1L, CLTA, CLTC, CMC1, CMC2, CMIP, CMTM3, CMTM6, CMTM7, CNBP, CNDP2, CNIH1, CNIH4, CNN2, CNOT4, CNOT6L, CNOT7, CNP, COA3, COMMD1, COMMD3, COMMD7, COPB1, COPE, COPS3, COPS5, COPS6, COPS9, CORO1A, CORO1C, COTL1, COX14, COX17, COX4I1, COX7A1, COX7A2L, COXFA4L3, CPEB4, CPM, CPNE2, CPNE3, CPT1A, CREB3L1, CREBZF, CRELD2, CRIP1, CRISPLD2, CRKL, CRLF3, CRYBB1, CSDE1, CSF1, CSF1R, CSF2, CSF2RB, CSF3, CSF3R, CSK, CSNK1G2, CSNK1G3, CSNK2A2, CSNK2B, CSRNP1, CSRP1, CST3, CTBP1, CTBP2, CTCF, CTDNEP1, CTDSP2, CTNNA1, CTR9, CTSA, CTSB, CTSC, CTSD, CTSH, CTSS, CTSW, CTSZ, CUEDC2, CUTA, CWC15, CWC27, CWF19L2, CXCL10, CXCL16, CXCL6, CXCL8, CXCR4, CXCR5, CXCR6, CXXC5, CYB561A3, CYB5B, CYBA, CYBB, CYBC1, CYC1, CYFIP1, CYLD, CYP27B1, CYP51A1, CYSTM1, CYTH4, CYTIP, CZIB, DAAM1, DAB2, DAD1, DAGLB, DAP, DAPK1, DAPL1, DAPP1, DARS1, DAZAP2, DBI, DCAF8, DCBLD1, DCLK3, DCTN2, DCTN3, DDHD1, DDIT3, DDIT4, DDOST, DDX17, DDX21, DDX24, DDX27, DDX31, DDX39A, DDX39B, DDX3X, DDX46, DDX5, DDX6, DEGS1, DEK, DENND2D, DENND4A, DENND5A, DERL3, DGUOK, DHRS3, DHRS9, DHX29, DHX36, DHX58, DHX9, DIABLO, DIXDC1, DKC1, DLL4, DMXL2, DNAJA2, DNAJB11, DNAJB9, DNAJC1, DNAJC21, DNAJC3, DNAJC7, DNASE1L1, DNASE2, DNLZ, DNM2, DNMT1, DNTTIP2, DOCK10, DOK2, DOT1L, DPF2, DPH5, DPY30, DPYSL2, DR1, DRAM1, DRAP1, DSE, DSTN, DTNBP1, DTX2, DUSP1, DUSP11, DUSP2, DUSP4, DUSP5, DUSP6, DUT, DYNC1H1, DYNC1I2, DYNC1LI1, DYNLL2, DYNLRB1, DYNLT3, EAF2, EBI3, EBNA1BP2, ECE1, ECM1, EDEM1, EDF1, EDN1, EEA1, EEF1D, EEF1G, EFHD2, EGLN1, EGLN3, EGR1, EHBP1L1, EHD1, EHD4, EHF, EIF1, EIF1AX, EIF1B, EIF2A, EIF2S1, EIF2S2, EIF2S3B, EIF3A, EIF3B, EIF3D, EIF3E, EIF3F, EIF3G, EIF3H, EIF3I, EIF3K, EIF3L, EIF4A1, EIF4B, EIF4E, EIF4EBP1, EIF4G2, EIF4H, EIF5, EIF5B, EIF6, ELF1, ELF2, ELL, ELL2, ELL3, ELMO1, ELOC, EMB, EMC10, EMC6, EMC7, EMC9, EMD, EMILIN2, EML4, EMP1, EMP3, ENO1, ENY2, EOMES, EPB41, EPC1, EPS15, EPSTI1, EREG, ERLEC1, ERP29, ESF1, ESYT1, ETF1, ETS1, ETS2, ETV3, ETV6, EVI2A, EVI2B, EVL, EWSR1, EXOSC6, EZH2, EZR, F11R, F13A1, F2R, F3, F5, FABP5, FADD, FADS3, FAM107B, FAM120A, FAM162A, FAM174A, FAM184A, FAM204A, FAM222A, FAM50A, FAM78A, FASLG, FBH1, FBL, FBXL5, FCER1A, FCER1G, FCER2, FCGR1A, FCGRT, FCN1, FCRLA, FDFT1, FDPS, FEM1C, FERMT3, FES, FGD2, FGF18, FGL2, FGR, FHL3, FIBP, FIS1, FKBP11, FKBP3, FKBP5, FLI1, FLNA, FLT1, FLT3, FLT3LG, FMNL3, FMR1, FNBP1, FNBP4, FNDC3A, FNDC3B, FOS, FOSL2, FOXN3, FOXP1, FRG1, FSAF1, FSCN1, FST, FUNDC2, FUOM, FURIN, FUS, FXR1, FXYD5, FYB1, FYN, G3BP1, G3BP2, GABARAP, GABARAPL1, GABARAPL2, GADD45B, GADD45G, GADD45GIP1, GALK1, GALNT1, GALNT7, GAN, GAPDH, GARS1, GATA1, GATA2, GATA3, GBP2, GCC2, GCH1, GCHFR, GCNT1, GCSAML, GDI1, GFI1B, GGA2, GGT5, GHITM, GID4, GIMAP8, GLIPR2, GLRX3, GLS, GLTP, GMDS, GMFG, GMPS, GNAI2, GNAI3, GNAS, GNB1, GNB2, GNG10, GNG2, GNG4, GNL3, GNPDA1, GNPTAB, GOLGA4, GOLGA7, GOLGB1, GOPC, GPANK1, GPAT3, GPATCH2, GPBP1, GPC1, GPCPD1, GPI, GPR132, GPR171, GPR183, GPR65, GPR82, GPX1, GPX4, GRAMD1A, GRB2, GRINA, GRK3, GRK6, GRN, GRPEL1, GSN, GSPT1, GSR, GTF2A2, GTF2B, GTF3C1, GTPBP4, GUCY1B1, GUK1, GYG1, GYPC, GZMB, GZMM, H1-2, H1-4, HAT1, HBEGF, HBP1, HCK, HCLS1, HCST, HDAC1, HDGF, HDGFL3, HDIP1, HEG1, HERC5, HERPUD1, HGF, HHEX, HIF1A, HIKESHI, HINT2, HIVEP1, HIVEP3, HK1, HLA-DMA, HLA-DMB, HLA-DOA, HLA-DOB, HLA-DRA, HLTF, HM13, HMCES, HMGA1, HMGB1, HMGCR, HMGCS1, HMGN1, HMOX1, HNRNPA1, HNRNPA3, HNRNPAB, HNRNPD, HNRNPDL, HNRNPH1, HNRNPH3, HNRNPK, HNRNPL, HNRNPM, HNRNPR, HNRNPU, HNRNPUL2, HOOK3, HOPX, HP1BP3, HPCAL1, HPGD, HPSE, HRH2, HRH4, HS3ST1, HS6ST1, HSBP1, HSD17B10, HSD17B12, HSH2D, HSP90B1, HSPA14, HSPA5, HSPB1, HSPE1, HVCN1, HYAL1, HYAL2, HYPK, ICAM3, ICOS, ID2, ID3, IDH2, IDH3G, IDI1, IDO1, IER2, IER3, IER3IP1, IER5L, IFI30, IFI6, IFIH1, IFIT1, IFITM10, IFNAR2, IFNGR1, IFRD1, IFRD2, IGF2R, IGFBP6, IGFLR1, IGSF6, IK, IKZF1, IKZF2, IKZF3, IL10, IL10RB, IL12RB1, IL13, IL13RA1, IL15, IL17RA, IL17RB, IL18BP, IL18R1, IL18RAP, IL1A, IL1B, IL1R1, IL1R2, IL1RAP, IL1RN, IL23R, IL27, IL27RA, IL2RA, IL2RB, IL2RG, IL33R, IL4I1, IL4R, IL6, IL6R, IL6ST, IL7R, ILF2, ILF3, ILK, ILKAP, ILRUN, IMMT, IMPDH2, INO80, INPP4B, INPP5D, INSIG1, IQGAP2, IQSEC1, IRAK2, IRAK3, IRF1, IRF2, IRF3, IRF4, IRF5, IRF7, IRF8, IRF9, ISCA1, ISG15, ISG20, ITGA2, ITGA4, ITGA5, ITGAL, ITGAM, ITGB1, ITGB2, ITGB3, ITGB7, ITM2B, ITM2C, ITPK1, ITPR2, IVNS1ABP, JAG1, JAK1, JAM3, JARID2, JCHAIN, JMJD1C, JTB, JUN, JUNB, JUND, KARS1, KAT6A, KAT6B, KATNA1, KCMF1, KCNK6, KCTD20, KDELR2, KDELR3, KDM2A, KDM5A, KDM6B, KEAP1, KHDRBS1, KIAA0513, KIAA1671, KIF22, KIF2A, KIF5B, KIFC3, KLF10, KLF13, KLF6, KLRB1, KLRK1, KMO, KMT2A, KMT2E, KRAS, KRCC1, KRR1, KRT17, KRTCAP2, KTN1, L1CAM, LAMB3, LAMP1, LAMP2, LAMTOR2, LAMTOR4, LAP3, LAPTM4A, LAPTM5, LARP1, LARS1, LAS1L, LAT, LAT2, LBH, LBR, LCK, LCP1, LCP2, LDLRAD3, LEF1, LENG8, LEPROTL1, LFNG, LGALS1, LGALS3, LGALS8, LGMN, LHFPL2, LIMA1, LIMCH1, LIMD2, LIMK2, LIPA, LIPG, LITAF, LIX1, LMAN1, LMAN2, LMBR1L, LMNA, LMNB1, LMO2, LNPEP, LONRF1, LPAR3, LPAR6, LPCAT1, LPIN2, LRP12, LRRC25, LRRC8D, LRRCC1, LRRFIP1, LRRK1, LRRK2, LSM1, LSM3, LSM4, LSM7, LSM8, LSP1, LTB, LTB4R, LTBR, LUC7L3, LVRN, LY6E, LY75, LY86, LY96, LYN, LYRM4, LYST, LYVE1, M6PR, MACF1, MACO1, MAD2L2, MAEA, MAF1, MAFF, MAFG, MAGT1, MALT1, MAN1A1, MANF, MAOA, MAP1LC3A, MAP2K1, MAP2K2, MAP3K14, MAP3K8, MAP4K4, MAPK14, MAPK6, MAPKAPK3, MAPRE1, MAPRE2, MARCHF3, MARCHF7, MARCKS, MARCKSL1, MARS1, MAST3, MATR3, MBD2, MBNL1, MBOAT7, MCM7, MCOLN3, MDFIC, MDH2, MDM2, ME2, MED1, MED10, MED31, MEF2C, MEFV, MESD, METAP2, METRNL, METTL26, METTL9, MEX3C, MFGE8, MFNG, MGAT4B, MGAT5, MGLL, MGST3, MIA3, MICAL2, MICOS13, MICU1, MICU2, MIDN, MIEN1, MIER1, MIF, MIF4GD, MITF, MKI67, MKKS, MKNK1, MKNK2, MKX, MLF2, MMP12, MMP14, MMP19, MMP28, MOB1A, MOB1B, MOB2, MOB3A, MOCS1, MOCS2, MORF4L2, MPC2, MPHOSPH10, MPHOSPH8, MPP7, MPST, MPV17L2, MPZL1, MREG, MRPL11, MRPL12, MRPL20, MRPL21, MRPL27, MRPL28, MRPL34, MRPL39, MRPL40, MRPL41, MRPL50, MRPL52, MRPL54, MRPL57, MRPL58, MRPL9, MRPS14, MRPS2, MRPS23, MRPS25, MRPS26, MRPS33, MRPS6, MRTO4, MS4A1, MS4A3, MS4A7, MS4A8, MSC, MSH6, MSMO1, MSN, MSRB1, MT1A, MTCH2, MTDH, MTHFD1, MTHFD2, MTMR4, MTMR9, MTPN, MTSS1, MTUS1, MX1, MX2, MXD1, MXI1, MYBPC2, MYC, MYCBP2, MYD88, MYDGF, MYH9, MYL12A, MYL12B, MYL6, MYO1E, MYO1F, MYO1G, MZB1, N4BP1, N4BP2L1, N4BP2L2, NAA10, NAA20, NAAA, NACA, NADK, NAP1L1, NAP1L4, NAPSA, NARS1, NASP, NAXE, NCAPD2, NCAPG, NCF1, NCF2, NCF4, NCK1, NCKAP1L, NCOA1, NCOA4, NCOA7, NCOR1, NCR1, NCR3, NDEL1, NDFIP1, NDFIP2, NDRG1, NDUFA10, NDUFA11, NDUFA13, NDUFA6, NDUFA7, NDUFA8, NDUFAB1, NDUFAF3, NDUFB1, NDUFB10, NDUFB11, NDUFB3, NDUFB5, NDUFB7, NDUFB9, NDUFC2, NDUFS2, NDUFS4, NDUFS5, NDUFS6, NDUFS7, NDUFS8, NDUFV1, NDUFV2, NECAP2, NEDD4L, NEK6, NELFE, NEMF, NENF, NET1, NEU1, NFE2L2, NFKB1, NFKB2, NFKBIA, NFKBID, NFKBIZ, NFU1, NGRN, NIBAN1, NICOL1, NIFK, NIPBL, NKG7, NKTR, NLRP12, NLRP3, NME1, NME2, NOCT, NOL7, NOLC1, NONO, NOP10, NOP14, NOP56, NOP58, NOS2, NOTCH1, NPAS2, NPC1, NPC2, NPEPPS, NQO2, NR4A1, NR4A2, NR4A3, NRAS, NREP, NRIP1, NRM, NRN1, NSD3, NSMCE4A, NSRP1, NT5C, NT5DC2, NTAN1, NUB1, NUBP1, NUCB1, NUCB2, NUCKS1, NUDC, NUDT9, NUPR1, NUPR2, NUTF2, NXNL2, NXT1, OAT, OAZ1, OBSL1, OCIAD1, OCSTAMP, OLFM4, OPTN, ORMDL2, ORMDL3, OSBPL3, OSBPL8, OSGEP, OSM, OSTF1, OTUB1, OTUD4, OTULIN, OXCT1, OXR1, P2RY10, P2RY6, P4HA2, P4HB, PA2G4, PABPC1, PACS1, PACSIN2, PADI4, PAF1, PAFAH1B1, PAFAH1B3, PAGR1, PAICS, PAIP2, PAK1IP1, PAM, PARK7, PARL, PARM1, PARP1, PAXBP1, PAXX, PCBP2, PCLAF, PCMTD2, PCNP, PCNX1, PCOLCE, PDCD10, PDCD4, PDCD5, PDCD6, PDCL3, PDE1B, PDE3B, PDE4A, PDE4B, PDE4D, PDIA3, PDIA4, PDK3, PDK4, PDPN, PDXK, PEA15, PECAM1, PELI1, PELO, PFDN2, PFDN5, PFDN6, PFKFB3, PFKP, PFN2, PGAM1, PGD, PGK1, PGLS, PGM3, PGP, PHACTR1, PHAX, PHB2, PHC2, PHF1, PHF11, PHF12, PHF20L1, PHF3, PHF5A, PHGDH, PHIP, PHPT1, PICALM, PIK3AP1, PIK3C2B, PIK3CG, PIK3R1, PIM1, PIM3, PIN1, PIP4K2A, PITHD1, PITPNB, PKIA, PKIB, PKIG, PKM, PKN1, PLA2G5, PLA2G7, PLAC8, PLAU, PLAUR, PLBD2, PLCL2, PLD4, PLEC, PLEK, PLEKHA1, PLEKHF2, PLEKHM2, PLEKHO1, PLEKHO2, PLIN2, PLIN3, PLK2, PLTP, PMEPA1, PML, PMP22, PNISR, PNN, PNO1, PNPLA8, PNRC1, PNRC2, POLD2, POLE3, POLR2E, POLR2F, POLR2H, POLR2I, POLR2L, POLR3K, POMC, POMP, POU2AF1, PPA1, PPA2, PPAN, PPARD, PPIB, PPIF, PPIG, PPM1B, PPM1D, PPM1G, PPM1K, PPP1CA, PPP1CB, PPP1CC, PPP1R10, PPP1R14A, PPP1R15A, PPP1R15B, PPP1R16B, PPP1R18, PPP1R1B, PPP1R3B, PPP2CA, PPP2R5A, PPP2R5C, PPP4C, PPP4R2, PPP4R3A, PPP6C, PRAG1, PRDM1, PRDX2, PRDX4, PRDX5, PRELID1, PREX1, PRF1, PRKAR1A, PRKAR2B, PRKCQ, PRKD3, PRMT1, PRNP, PRP4K, PRPF40A, PRPSAP2, PRR5, PRR5L, PRRC2A, PRRC2C, PSAP, PSENEN, PSIP1, PSMA1, PSMA2, PSMA3, PSMA4, PSMA5, PSMA6, PSMB1, PSMB10, PSMB2, PSMB3, PSMB4, PSMB6, PSMB7, PSMB8, PSMB9, PSMC1, PSMC2, PSMC3, PSMC4, PSMC5, PSMD1, PSMD11, PSMD14, PSMD2, PSMD4, PSMD7, PSMD8, PSME1, PSME2, PSMG1, PSMG2, PSMG4, PSPC1, PSTPIP1, PSTPIP2, PTAFR, PTBP1, PTGER4, PTGES3, PTGIR, PTGS2, PTK2B, PTP4A2, PTPN1, PTPN11, PTPN12, PTPN18, PTPN2, PTPN6, PTPN9, PTPRC, PTPRCAP, PTPRE, PTTG1IP, PTX3, PUF60, PUM1, PURA, PVR, PVRIG, PWP1, PXDC1, PXN, PYCARD, QDPR, QKI, R3HDM4, RAB10, RAB14, RAB1A, RAB20, RAB2A, RAB31, RAB32, RAB3IP, RAB5B, RAB5C, RAB5IF, RAB7A, RAB7B, RAB8B, RAB9A, RABAC1, RABGEF1, RABL6, RAC1, RAC2, RACK1, RAD21, RAD23A, RAD50, RALA, RALB, RALBP1, RALGPS2, RALY, RANBP1, RAP1A, RAP1B, RAP2B, RAPGEF1, RARA, RASA2, RASAL3, RASGEF1B, RASGRP2, RASL11A, RASSF2, RASSF4, RAVER1, RBBP4, RBBP6, RBBP7, RBKS, RBM25, RBM3, RBM39, RBM42, RBM43, RBM45, RBM5, RBM8A, RBMS1, RBPMS, RCAN1, RCAN3, RCC2, RCSD1, REEP5, REL, RELB, RELL1, RESF1, RETN, RETREG1, RETREG2, REV3L, REX1BD, REXO2, RFC1, RGCC, RGL1, RGS1, RGS10, RGS18, RGS19, RHBDF2, RHEX, RHOA, RHOC, RHOD, RHOF, RHOG, RHOH, RHOQ, RILPL2, RIN2, RIN3, RING1, RIOK3, RIPK2, RNASE6, RNASEH2C, RNASET2, RNF10, RNF114, RNF126, RNF13, RNF130, RNF135, RNF144B, RNF149, RNF181, RNF187, RNF19A, RNF19B, RNGTT, RNH1, RNMT, RNPEPL1, RNPS1, ROCK1, ROMO1, RPA3, RPIA, RPLP0, RPLP1, RPLP2, RPN2, RRAGB, RRAS2, RRBP1, RRP1B, RRS1, RSBN1L, RSF1, RSL1D1, RSL24D1, RSPRY1, RSRC1, RSRC2, RTF1, RTN3, RTN4, RTRAF, RUBCNL, RUNX1, RUNX3, RWDD1, RWDD4, RXRA, RYBP, S100A10, S100A12, S100A13, S100A2, S100A4, S100A8, S100A9, S1PR1, S1PR5, SAFB2, SAG, SAMHD1, SAMM50, SAMSN1, SAP18, SAR1A, SARAF, SARS1, SASH3, SAT1, SATB1, SBNO2, SCAF11, SCAND1, SCARA5, SCARB2, SCIN, SCN2B, SCNN1D, SCP2, SDAD1, SDC4, SDF2L1, SDF4, SDHA, SDHAF2, SDHB, SDHD, SDS, SEC11A, SEC11C, SEC14L1, SEC16A, SEC61A1, SEC61B, SEC61G, SEC62, SEH1L, SELENOF, SELENOK, SELENOS, SELENOT, SELL, SELPLG, SEMA4A, SEMA4D, SENP6, SEPTIN1, SEPTIN11, SEPTIN2, SEPTIN6, SEPTIN7, SEPTIN9, SERBP1, SERP1, SERPINB1, SERPINB8, SERPINB9, SERPINE1, SESN2, SESTD1, SET, SETX, SF3A3, SF3B1, SF3B2, SF3B5, SFPQ, SGK1, SGMS1, SGMS2, SH2B2, SH2D1A, SH2D3C, SH3BGRL, SH3BGRL3, SH3GLB1, SHISA4, SHISA5, SHOC2, SIAH2, SIGIRR, SINHCAF, SIPA1, SIT1, SIVA1, SKAP1, SKAP2, SKIL, SKP1, SLA, SLA2, SLAMF1, SLAMF7, SLC11A1, SLC15A4, SLC18A2, SLC1A5, SLC22A1, SLC25A16, SLC25A19, SLC25A24, SLC25A3, SLC25A39, SLC2A1, SLC2A6, SLC31A2, SLC35B1, SLC37A3, SLC39A8, SLC3A2, SLC43A2, SLC44A2, SLC4A7, SLC66A2, SLC66A3, SLC7A1, SLC7A11, SLCO4A1, SLF2, SLK, SLTM, SMAGP, SMAP1, SMAP2, SMARCA1, SMARCA5, SMARCB1, SMARCC1, SMARCC2, SMARCE1, SMC1A, SMC2, SMC3, SMC4, SMC5, SMC6, SMCHD1, SMCO4, SMDT1, SMIM13, SMIM19, SMIM3, SMIM7, SMPD3, SMS, SMYD2, SNAI1, SNAP23, SND1, SNF8, SNRNP200, SNRNP25, SNRNP27, SNRPA1, SNRPB2, SNRPC, SNRPD2, SNRPD3, SNRPF, SNU13, SNW1, SNX10, SNX18, SNX2, SNX8, SNX9, SOAT1, SOCS2, SOCS3, SOD2, SON, SORL1, SOX4, SP100, SP110, SPC24, SPCS2, SPCS3, SPEN, SPI1, SPIB, SPIN1, SPINT2, SPN, SPOCK2, SPP1, SPRED1, SPRY2, SPRYD3, SPSB3, SPTAN1, SPTBN1, SPTLC2, SPTSSA, SQLE, SQSTM1, SREBF2, SRGN, SRI, SRP14, SRPK1, SRPRA, SRRM1, SRRM2, SRSF1, SRSF11, SRSF2, SRSF3, SRSF4, SRSF5, SRSF6, SRSF7, SSB, SSH2, SSNA1, SSR2, SSR3, SSR4, SSRP1, ST13, ST3GAL4, ST3GAL6, ST6GALNAC2, ST6GALNAC4, ST8SIA4, STAMBP, STAP1, STAT1, STAT3, STAT4, STAT5A, STAT5B, STEAP3, STK10, STK17A, STK17B, STK26, STK3, STK38, STK4, STMP1, STN1, STOM, STOML2, STRAP, STRN3, STX11, STX12, STX2, STX7, SUB1, SUCLG1, SUCLG2, SUCNR1, SUCO, SUDS3, SUGT1, SULF2, SUMO3, SUPT16H, SURF4, SURF6, SUZ12, SVBP, SVIL, SWAP70, SYF2, SYK, SYNCRIP, SYNGR2, SYS1, SYTL2, SYTL3, TAF10, TAF1D, TAF9, TAGAP, TAL1, TALDO1, TAOK3, TAP1, TAP2, TAPBP, TARS1, TASOR, TAX1BP1, TAX1BP3, TBC1D1, TBC1D10C, TBC1D19, TBC1D2B, TBC1D4, TBC1D5, TBC1D7, TBC1D8, TBC1D9, TBCB, TBCC, TBL1XR1, TBXA2R, TCEA1, TCF25, TCF3, TCF4, TCF7, TCIRG1, TCN1, TCN2, TCP1, TCP11L2, TESC, TEX264, TFEB, TFEC, TFIP11, TG, TGFB1, TGFBR1, TGFBR3, TGIF1, TGIF2, TGM3, TGS1, TH, THBS1, THRAP3, TIFA, TIFAB, TIMM10, TIMM13, TIMM17B, TIMM8A, TIMP2, TINAGL1, TJP2, TKT, TLE3, TLE4, TLE5, TLN1, TLR2, TLR4, TM9SF2, TM9SF3, TMBIM1, TMBIM4, TMBIM6, TMC6, TMCO1, TMED3, TMED4, TMED9, TMEM120A, TMEM126A, TMEM131L, TMEM14C, TMEM156, TMEM158, TMEM170A, TMEM204, TMEM208, TMEM243, TMEM256, TMEM258, TMEM263, TMEM50A, TMEM9B, TMIGD2, TMOD3, TMPO, TNF, TNFAIP3, TNFAIP6, TNFAIP8, TNFRSF13B, TNFRSF13C, TNFRSF18, TNFRSF1A, TNFRSF1B, TNFRSF21, TNFRSF25, TNFRSF4, TNFRSF9, TNFSF10, TNFSF13B, TNFSF14, TNFSF8, TNIP1, TNIP3, TNNI2, TNRC6A, TNRC6B, TOB1, TOLLIP, TOMM20, TOMM22, TOMM40, TOMM5, TOP1, TOP2A, TOP2B, TOPORS, TOR1A, TOR3A, TPI1, TPM1, TPM3, TPM4, TPMT, TPRG1L, TPRKB, TPX2, TRA2B, TRABD, TRAF1, TRAF3IP3, TRAF4, TRAF6, TRAM1, TRAPPC5, TRAT1, TREM1, TREML2, TREX1, TRIB1, TRIM28, TRIM8, TRIP10, TRIP11, TRIR, TRMT2A, TSC22D1, TSC22D3, TSC22D4, TSFM, TSPAN13, TSPAN32, TSPAN33, TSPAN4, TSPAN5, TSPO, TTC1, TTC14, TTC21B, TUBA1A, TUBA1B, TUBB, TUBB4B, TUBB6, TUT4, TUT7, TVP23A, TWF2, TXK, TXLNG, TXN, TXN2, TXNDC5, TXNIP, TXNL1, TXNL4A, TXNRD1, TYK2, TYROBP, U2AF1, U2SURP, UAP1, UBALD2, UBAP1, UBB, UBE2A, UBE2C, UBE2D2, UBE2D3, UBE2E1, UBE2E3, UBE2F, UBE2M, UBE2Q1, UBE2S, UBE2V1, UBFD1, UBL3, UBN1, UBR1, UBTF, UBXN1, UBXN4, UCHL5, UCP2, UFC1, UFM1, UGCG, UGP2, UHRF1, UNC119, UNC50, UNC93B1, UPF2, UPP1, UQCR10, UQCR11, UQCRC1, UQCRFS1, UQCRQ, URI1, USE1, USF2, USP1, USP12, USP14, USP15, USP16, USP18, USP34, USP7, USP8, UTP3, UTRN, UXT, VAMP5, VAMP8, VAPA, VARS1, VASP, VAT1, VAV1, VAV3, VBP1, VCAN, VCF2, VCL, VCP, VDAC2, VEGFA, VEGFB, VEGFC, VIM, VIPR2, VLDLR, VMP1, VNN2, VPREB3, VPS25, VPS26A, VPS28, VPS29, VPS37A, VPS4B, VSIG10L, VSIR, VSTM2L, VTI1B, WARS1, WDFY4, WDR1, WDR43, WDR55, WDR73, WDR74, WDR77, WDR83OS, WNK1, WRNIP1, WSB1, WWC2, WWP1, XDH, XRN2, XTBD1, YBEY, YBX1, YBX3, YJEFN3, YPEL3, YTHDC1, YTHDC2, YWHAB, YWHAE, YWHAG, YWHAH, YWHAZ, YY1, ZAP70, ZBTB10, ZBTB32, ZBTB4, ZBTB7A, ZC3H10, ZC3H12A, ZC3H14, ZC3H15, ZC3H18, ZCCHC7, ZFAND2A, ZFAND5, ZFAND6, ZFP36, ZFP36L1, ZFP36L2, ZFYVE1, ZGPAT, ZMAT2, ZMIZ1, ZMYND11, ZMYND15, ZNF106, ZNF207, ZNF277, ZNF292, ZNF296, ZNF326, ZNF366, ZNF609, ZNF618, ZNF638, ZNF644, ZNF706, ZNF830, ZNHIT6, ZNRF1, ZRANB2, ZYX
Column: 12864_2024_11030_MOESM5_ESM.xlsx-Cattle-human

Paper: PMC11613757 (part 6 of 9)
